Gene lists read by software from the paper's tables and supplementary files (Rummagene). Names were converted to human gene symbols, whatever the organism studied; row order is not kept.

Genes (252): SKI, SEPTIN2, ATP1B1, ATP5F1A, CLIC1, RPL8, ARPC2, PABPN1, SERF2, MAP2K2, EIF4G1, UBA1, SLC5A10, CEBPB, CYB5A, ANXA5, CD4, BSG, NNMT, ZNF446, ARHGAP18, EIF3D, PGK1, HNRNPF, PABPC1, BCL2L2, MYL12B, COL4A1, ITGAX, RPL23, FLII, PEBP1, SMOC2, IL17A, ACTR2, CDC50A, TRIM22, BCL2L1, EIF3H, DDB1, GPX4, SGK1, IGFBP2, RPS19, SLAIN2, CD5, SAT1, GAS1, DDRGK1, CTSZ, MYLK, EHBP1L1, CLU, BNIP3L, RPLP1, TMBIM6, KPNB1, RPS8, RPS29, RPL27, EIF4A1, SLC25A5, CLTA, RAPSN, RPS25, GLUL, TP53BP1, UQCRB, EPHX1, TMED9, TUBB4B, WARS1, RPL13A, HLA-DMB, SARNP, SCGB1A1, ATP2A2, SRSF5, CLPTM1L, CAST, DDIT4, RPL28, M6PR, BAX, STOM, RPS14, WSB1, VIM, EXOSC5, FADS2, UQCR11, BRI3, CTTN, CDK2AP1, CHD2, P4HB, ADAM9, GNAS, CDKN1A, CD47, EIF3F, ALDOA, STAT3, PPP2CA, YBX1, MIF, PDLIM7, NPIPB6, RPS5, PDIA4, COX6C, AGER, RPS17, LSM7, RPL31, BGN, TMEM258, ESYT2, RPS3, WDR26, AQP3, LDHA, TRAM1, ATP2B4, RPN2, ADGRD2, ANXA7, TSNAXIP1, CD63, ELF1, DAB2, ATP5MC1, EIF4G2, MUC1, HERC4, COX4I1, RPS28, APOL1, MRC1, PDPN, CFH, CXCR4, GOLGA8J, PDIA6, ARPC1B, CSNK1D, SARAF, NAP1L1, ARF3, PPIB, PEA15, LGALS3BP, FLNA, KHDRBS1, RPS7, LPCAT1, SMARCA5, CX3CL1, RPLP2, C1R, RPS16, RPS27L, SLC25A6, ENO1, ATP5MC2, YWHAQ, ATP1A1, CTNNB1, CALR, EZR, LITAF, RPLP0, SEM1, S100A11, ROCK1, MT1X, NUCLEOLIN, GAGE1, CFL1, INHBE, H1-5, GPX1, REXO2, POLR2L, SERPINA1, UBE2D3, RPL13, DKK3, RPL37A, RPL37, PPP2R1A, TIMP1, TF, HINT1, MEPCE, SERPINF1, YWHAE, NUCB1, MT2A, SDC4, EIF5A, CFAP58, C1QB, RPS2, SCML4, HDLBP, RNF181, FCGR3A, OR2A14, SLC45A1, TRIP12, RPS9, RPL18, KRT8, OXSR1, RPL36A, RHOA, NDNF, CD163, CRISPLD2, PTMA, CYBA, TAGLN, SYMPK, RACK1, PLXNB2, MSN, RPS12, RPS6, LRCH4, RPS18, SELENOW, IGFBP7, RPL24, SND1, YBX3, LDHB, NOVA1, CTSB, SQSTM1, PKM, SERPINB1, RECQL5, IFT57, PRKCSH, PTPN1, ABHD16A, A2M, MRPL2, TSPAN3, GOLGA6A, FN1
Column: 12931_2023_2572_MOESM2_ESM.xlsx-ipf_control_parenchyma-IPF_vs_control_in_normal_parenchyma
Caption: compared expression in histologically normal appearing regions between IPF and control subjects. We identified **2**  Additional file 2: Datafile S1. Differential expression results for main comparisons of interest (IPF normal appearing lung parenchyma vs control normal lung parenchyma, IPF normal bronchiolar vs control normal bronchiolar, IPF transition zones of fibrosis vs IPF normal appearing lung parenchyma, IPF dense fibrosis vs IPF normal appearing lung parenchyma and IPF honeycomb epithelium metaplasia vs IPF normal bronchiolar. All gene lists are adjusted for batch and cell proportions of AECI, AECII, fibroblasts and ciliated. ***Denotes McDonough core IPF gene

Genes (57): DDB1, DMBT1, CRYBG3, WDR6, CALR, PRKX, PLAAT4, SERPINF1, TP53TG3B, SDF4, EZR, SERF2, DDIT4, BACE2, CXCL17, FOXD4L5, GSK3A, MPZL2, ZNF66, ANXA3, DMRTA2, SUSD6, CSNK1D, CXCL1, ORM2, NUTF2, ADGRD1, XRCC2, ZNF714, ECE1, VPS29, PIK3R2, LCN2, GPAT4, B4GALT5, PLP2, ZNF625, RPL23, CYCS, AQP3, WFDC2, CDK2AP1, MYH14, MBD2, TMEM86B, NDUFAB1, TNFAIP8, C4B, SRSF9, S100A16, SAT1, PIANP, SMG7, TP53BP1, RRAGA, TM2D3, SSTR4
Column: 12931_2023_2572_MOESM2_ESM.xlsx-ipf_control_bronchial-IPF_vs_control_in_normal_bronchiolar_epithelium

Genes (166): RPS23, SAT1, TNFSF10, NOP53, RPS12, RPL27A, BASP1, RTKN2, RPL13, PDIA3, SCN9A, TBX2, EGFL7, RACK1, ENG, TXNDC5, RPS29, FZD4, OXT, SF3B6, EMP2, RPL19, NFYA, EPAS1, ANXA3, NPNT, PIM2, HPGD, SFTPC, DUX4, ACVRL1, RPL36, RPS3A, EDNRB, RPS4X, BMPR2, TRIR, CLDN5, RPL24, RPL37, SERPINF1, RPL23, RGCC, MANF, RAB34, HLA-E, PECAM1, NES, CALCRL, RPL18, PKN3, TIMP3, RPL31, GPC3, RPS7, EEF1G, PDIA4, RPS6, CLEC3B, RPS17, RPLP0, KLF2, RPL32, GBP4, ATP5MC2, STXBP6, EEF1B2, RPL34, RPS8, DERL3, RPLP2, RAMP3, COL4A2, RPL15, RPS21, WARS1, TMEM100, RPS19, RPS16, RPSA, MMP7, RPS25, ITGA1, JCHAIN, RPL26, EMCN, RPS28, HBA1, SLCO2A1, MZB1, RPS2, RPS3, COL6A1, FCN3, RPL10A, PABPC1, RPL7, EPB41L2, SLC6A4, RPL29, ELP2, RPL6, TNS2, CAV1, ITGB4, RGS1, RPL36A, RPL21, RPS14, GPX3, LPL, RPL39, IFI27, RPS11, RPS26, RPS5, SLC39A8, PTBP1, RPL37A, COL4A1, SPTBN1, RPL17, KRT15, RPS20, RPL41, RPL27, NHERF2, KRT5, RPS9, RPL7A, SMAD6, RPL5, HBA2, RAMP2, AGER, NPIPB3, SCD, RPL35A, RPL30, PDCD4, ADGRF5, RPL14, FOXF1, AGPAT4, ARL4C, PTP4A2, VIPR1, RPLP1, KCNJ9, SLC44A2, TSPAN13, ROBO4, CLIC5, SFRP2, FBXW7, C4B, CDH5, IGLL5, RPS27, RAP2C, RPS18, SHC1, RPL28, INMT, RPL18A, RPL12
Column: 12931_2023_2572_MOESM2_ESM.xlsx-ipf_transition_parenchyma-IPF_transition_vs_normal_parenchyma

Genes (191): ADGRF5, TNS3, RPL5, RPS6, RPS25, LRSAM1, FCN3, SLC6A4, HLA-E, CLEC3B, IGLL5, MYO1B, NHERF2, TSPAN13, HPGD, HBB, FBXW7, DENND1B, SCD, S100A9, HLA-C, HLA-B, SCGB3A2, ADGRE5, TBX2, EGFL7, TAMALIN, RPL18, BCAS4, SLCO2A1, SERPINA1, HEG1, GPC3, TIMP3, CA3, SFTPC, RPLP0, SPTBN1, RPS5, B2M, CDH5, RPS21, PAPSS2, TMEM100, EPAS1, CALCRL, ANXA3, RPL34, ITGB1, MYL12A, SHC1, HERPUD1, RPL37A, RPS3, TXNDC5, WARS1, S100A10, TNFSF10, CX3CL1, MARCHF2, PLEKHM2, COL4A2, RPL41, KLF4, RPL36, EXOSC5, SGK1, SPOCK2, BGN, XBP1, PKN3, RPS18, VIPR1, RPS9, ROBO4, OLR1, NDNF, JCHAIN, CD79A, S100A4, KRT7, FAM53B, RPLP1, IL32, RPS19, AGPAT4, RPL37, RPL18A, HBA1, APOL1, ACVRL1, MSR1, PECAM1, RGS1, KRT5, CLIC5, RPL26, IGFBP4, RPL13, SSR4, RTN4RL1, RPL7, LGALS1, TMEM117, SERPINF1, RTKN2, SLC39A8, RPL32, PLAUR, IRX3, CDC25B, OR5K4, TMSB10, RPS2, SKAP2, DERL3, NPNT, IFI27, TNFRSF13B, KRT15, RAP2C, S100A6, CLDN5, CAV2, SPTAN1, ITGA1, SMAD6, RAMP3, MAFK, EMP2, OXT, MZB1, ABCA3, CFL1, TBPL1, SPARC, CAV1, PDE4D, OSBPL3, PODXL, EMCN, RPS17, SCN9A, RPL24, MSN, TENT5C, HBA2, MRC1, BMPR2, PIM2, LTBP2, RPS28, RPL12, C4B, RAMP2, PALM2AKAP2, HLA-F, SFRP2, FN1, IGFBP5, RPLP2, MYC, FOXF1, NES, SIK1, KRT8, ZNF160, FCGR3A, PHLDB1, RPL36A, ELN, ARHGAP18, SYT8, CLU, BRI3, FOXE3, SDC3, ALOX5AP, KLF2, EPS8, ENG, ACE, RGCC, GPX3, RPL10A, COL4A1, CCL14, TUBA1C, WDR46, RPL31, AGER
Column: 12931_2023_2572_MOESM2_ESM.xlsx-ipf_fibrosis_parenchyma-IPF_dense_fibrosis_vs_normal_parenchyma

Genes (10): ATF4, KRT8, SCGB3A2, AGER, CDKN1A, MUC5B, YAP1, SFTPC, KRT5, SFTPB
Column: 12931_2023_2572_MOESM1_ESM.docx-1-Target
Caption: obtained from whole explants or surgical lung biopsies from 32 subjects with IPF and **1**  Additional file 1: Figure S1. H&E stain of the 4 macroarrays of lung tissues used in this study. Figure S2. PCA by batch (categorical variable indicating the day tissue macroarrays were processed). Figure S3. Mean cell proportions estimated with SpatialDecon based on normal human lung reference. Figure S4. A Lung-specific protein-protein interactome (PPI) network of IPF vs control normal alveolar DEGs. B Ingenuity upstream regulator analysis of IPF vs control normal alveolar DEGs adjusted for batch and estimated cell proportions of AEC1, AEC2, fibroblasts and ciliated cells. Figure S5. Ingenuity upstream regulator analysis of IPF transition vs normal alveolar (A) and IPF dense fibrosis vs normal alveolar DEGs adjusted for batch and estimated cell proportions of AEC1, AEC2, fibroblasts and ciliated cells. Figure S6. Immunofluorescence changes in YAP, CDKN1A, KRT8, KRT5, SCGB3A2 and SFTPB between IPF and control in normal parenchyma regions. All pairwise comparisons are Mann-Whitney U test with significance set to (*) p<0.05, (**) p<0.01, (***) p<0.001, (****) p<0.0001. Table S1. Estimates and corresponding p-values from comparing different cell type proportions from IPF reference between regions. Proportions were log transformed and modeled by disease region using a linear mixed model adjusting for batch and subject as a random effect. Estimates represent the difference in log transformed proportions and p-values have been adjusted for multiple comparisons for the number of cell types using a Benjamini-Hochberg adjustment. Table S2. Antiobodies and concentrations used for this study

Paper: PMC10655274
